Paper: PMC5008297
Source: Rummagene, which extracts columns of genes from supplementary tables. Genes are given as human symbols even where the study used another organism, and not in the table's order.

Column: oncotarget-07-21441-s002.xls-Sheet1-TargetGene
Caption: apoptosis, we explored the potential targets of miR-329 by the bioinformatic tool TargetScan (http://www.targetscan.org/; **Supplementary Table 1**)
Genes (169): CTNND1, ZFX, CNTN3, DCUN1D3, PGAP1, HOXC10, SEC63, MCF2L, PRDM16, ZZZ3, TBX5, SYNRG, PDS5A, TOR3A, BCL11B, VAPA, GABRB2, DPYSL5, RPE, THRA, TMEM201, ADAMTS4, ZYG11B, LHFPL3, SYNGAP1, ARL8A, SP4, APBA2, ATXN1, CRMP1, NUMBL, SGCD, RBM39, PHAF1, IPO5, FBN1, B4GALT5, CBX3, ONECUT2, CELF6, KCNC4, EDA, DUSP10, FOXN3, CAPZB, IGDCC3, SOCS6, BAIAP3, ABCA12, CCDC85A, UBR3, RNF214, RTL5, AKT2, DNAJC5, KRIT1, FAM219A, TSHZ2, MICAL3, ITGB3, PRUNE2, GATAD2A, PHIP, BCL7A, RAB1A, PRR7, GRB2, PTPN9, ZDHHC5, OLA1, NAV3, RNF216, FBXO45, LARP4B, PLAA, VANGL2, NOS1AP, PTPN1, PDE5A, CUL2, L1CAM, PRKCA, HSPA5, GIGYF1, CDC73, RIMBP2, FXR2, RBPMS, LMX1A, ZC3H10, ERI3, INO80D, WDR82, MTSS2, VSX2, ADAM9, BTBD3, PRR30, ZNRF1, DLGAP4, WAPL, CPA4, KCNS2, CASZ1, KLF12, PTBP2, NAA15, UNC45B, SNRK, GAS7, CSNK1G3, DOK6, KDELR2, CLTB, FAM120A, MGAT3, EFR3B, PCGF2, FOXK1, KHNYN, ZBTB39, CASK, HNRNPA2B1, RBM33, ADRA2B, RABGAP1, CNOT6L, ERC2, JDP2, SMARCAD1, ARL4A, GALNT17, NOG, RGMB, TTC7A, ARK2C, KCNC1, PRR12, ZCCHC24, WIPF2, VAMP7, SERBP1, CSRNP3, PEA15, N4BP3, DYRK2, KPNA4, ARHGAP35, PLCXD3, LBH, SLC39A10, KCTD11, PHB1, DDI2, ZXDC, NHS, TOB2, TRIM33, MON2, SLC8A1, LHX9, PAPPA, SOX17, DENND5B, SUGP2, NPNT, AGAP3, SP1, PAX2
